Paper: PMC4333574
Gene lists read by software from the paper's tables and supplementary files (Rummagene). Names were converted to human gene symbols, whatever the organism studied; row order is not kept.

Column: pbio.1002076.s003.xlsx-WT_timecourse-Unnamed_0; pbio.1002076.s003.xlsx-TF_mutants-Unnamed_0
Caption: Two phases of host gene expression were also discernible (Fig. 3A; **S3 Data**)  Expression of mouse immune response genes during Candida infection.For mice infected with wild-type (SC5314) Candida albicans, expression level for 46 mouse immune response genes were determined by nanoString from three independent biological samples at each time point (0 hr/uninfected, 12 hr, 24 hr and 48 hr postinfection kidney). All host response datasets were normalized using the geometric mean of three internal control genes ACTB, GAPDH, and PPIA. Expression ratios were calculated using mean values of three independent biological samples, and statistical significance was determined by two-tailed Student’s t-test (n = 3, p < 0.05). For mice infected with transcription factor mutants (n = 3) and respective complemented strains (n = 2 or 3), expression level for 46 mouse immune response genes were determined by nanoString at 24 hr postinfection.(XLSX)  Click here for additional data file
Genes (32): NLRP3 IL17RC IL1R1 DEFB1 CCL3 CXCR5 IL10 TLR4 CCL2 IL3 TLR2 CCL7 PCDH7 CARD9 CXCL13 PCDH12 FGB CCL4 CXCL1 CXCL2 IL17RA CCR2 CCR1 TRAF3IP2 IL1R2 IRAK3 IFNG CCL11 NLRC4 CXCL5 IL6 IRAK2
